Paper: PMC9664832
Source: Rummagene, which extracts columns of genes from supplementary tables. Genes are given as human symbols even where the study used another organism, and not in the table's order.

Column: 12974_2022_2624_MOESM4_ESM.docx-1-Regulators
Caption: Functional enrichment analyses performed with IPA software (Additional file **4**)  Additional file 4. Functional enrichment analysis of the 89 differentially expressed genes using the Ingenuity Pathway Analysis (IPA) software. Considered only molecules and/or relationships where (species = Rat) AND (confidence = experimentally observed or highly predicted) AND (tissues/ cell lineage = Hippocampus OR all CNS cell lines OR UNSPECIFIED CNS lines). Predictions with P value lower than 0.05 in Fisher’s test were considered statistically significant
Genes (6): APP, CREB1, IFNG, NFE2L2, TGFB1, TNF
